Paper: PMC8190104
Gene lists read by software from the paper's tables and supplementary files (Rummagene). Names were converted to human gene symbols, whatever the organism studied; row order is not kept.

Column: 41598_2021_88052_MOESM3_ESM.xlsx-corD-Unnamed_0
Caption: of the three brain regions studied are shown in Fig. 1A–C and Supplemental Table **S2**  Supplementary Information 3
Genes (70): AIM2 ANKRD13D ANKRD29 ATP5MC3 AZI2 B2M BCAS2 BECN1 BNIP3 BNIP3L CCDC149 CCT6B CFAP68 CHCHD2 CHST12 CNOT3 COX15 DAZAP2 DENND2D EEF1AKMT2 EIF2S3 ENO1 FBXO46 FUT8 GAPDH GPR17 H3C6 HELZ2 HMGB2 HTRA4 IFFO2 IGF2BP2 ITGB8 KDM2B KDM5C KHDRBS1 MACF1 MAPKBP1 MARCHF8 MKKS MRPL2 NDUFA5 NOVA1 NUCLEOLIN PAOX PEBP1 PIAS4 PPP1R2 PTP4A1 RALGDS RBM17 RBM3 RNF11 RPS18 SLC16A6 SLC38A10 SLC5A3 SLC7A1 SNPH SRP9 STX12 TIMM23B TMEM14B TNKS2 TRMT5 TSNAX UCHL5 VAMP7 VBP1 WIPI2
